Paper: PMC10243915 (part 4 of 17)
Source: Rummagene, which extracts columns of genes from supplementary tables. Genes are given as human symbols even where the study used another organism, and not in the table's order.

Column: uxad037_suppl_supplementary_table_s1b-table_s3b.pdf-159-LOC101927093
Caption: response to symbionts, defense response to viruses, and transcription coregulator activity (Fig. 1C–F and **Supplementary Table S2**)  Click here for additional data file
Genes (37): MIOS, PIWIL2, SLC7A1, FOXP3, NDUFV1, LILRB2, RPAIN, MAP3K19, GPR68, CPSF6, SWT1, CD8A, PLXNA4, LRCH4, PF4, CCSER1, RAB39B, VPS37D, ASL, DISP3, OGFOD3, PIK3CG, DHRS3, CD83, AMN, LYN, L3MBTL1, LYZL6, SMO, UBE2E2, TBC1D20, ZNF804A, MCF2, STARD3, ANKHD1, SPATA31F3, UQCRFS1

Column: uxad037_suppl_supplementary_table_s1b-table_s3b.pdf-160-TMEM252
Caption: response to symbionts, defense response to viruses, and transcription coregulator activity (Fig. 1C–F and **Supplementary Table S2**)  Click here for additional data file
Genes (36): PEX12, ZNF138, FBXL19, DENND6B, UFM1, GPR132, CD46, SCGB3A1, UBTD1, CST11, PYY, GRM2, HECA, KCNB1, CHCHD10, CACNA1S, DTNBP1, NDUFS6, MPHOSPH6, ZDHHC11, MAMSTR, ZNF660, UCN2, TNFRSF12A, NFAM1, PNLIPRP1, URM1, ATPSCKMT, ATG7, REPS2, PI16, MCEMP1, C9orf40, ZFR, EPS8L2, C19orf12

Column: uxad037_suppl_supplementary_table_s1b-table_s3b.pdf-161-EFCAB13
Caption: response to symbionts, defense response to viruses, and transcription coregulator activity (Fig. 1C–F and **Supplementary Table S2**)  Click here for additional data file
Genes (35): ISYNA1, EXD3, APOL4, GPHB5, CYP4B1, METTL26, DOCK6, KRT77, CDC20, SLCO4A1, GPD1, HEXIM1, ZBTB7C, NQO1, EGR1, CDK6, NEK9, CPNE6, SLC31A1, DNAH14, PPP1CB, TNNC2, SMIM13, PLEKHG1, PFKFB4, SOX15, DEF6, FAR2, FIG4, DNAJB5, VPS18, ZNF274, ALDOB, LPIN2, HEPACAM2

Column: uxad037_suppl_supplementary_table_s1b-table_s3b.pdf-162-RCN1
Caption: response to symbionts, defense response to viruses, and transcription coregulator activity (Fig. 1C–F and **Supplementary Table S2**)  Click here for additional data file
Genes (38): TAGAP, COX6B1, KIF13A, KSR1, TPGS1, WBP1L, CDHR5, GRM3, SLC52A2, GPCPD1, CCDC71, BRD9, PAM16, SPRR1B, SCG5, PIH1D1, CRX, C6orf58, RBM11, POLR3B, RO60, FLOT2, MDFI, TIMM23B, TRPM6, PVRIG, UBE2G1, CCDC157, UFD1, SLX4IP, BACE2, TCEAL2, MBLAC1, PI3, PGAP2, RPS6KA2, INHBC, DNAJC9

Column: uxad037_suppl_supplementary_table_s1b-table_s3b.pdf-163-TAS2R1
Caption: response to symbionts, defense response to viruses, and transcription coregulator activity (Fig. 1C–F and **Supplementary Table S2**)  Click here for additional data file
Genes (33): DAPK2, RUVBL2, TMEM9, SIGIRR, CIZ1, ARSF, ZNRF3, MAP4K2, TLX1, ANXA4, NXPH3, SLAIN2, ALKBH8, HS6ST3, ARMCX3, ADHFE1, RASSF6, GCLM, BNIPL, FAM120AOS, SNX5, RNF167, AIP, IREB2, C10orf95, CSF2RA, IKBIP, OR2H1, B4GALT3, PWP1, DCLRE1C, HOGA1, PCBP3

Column: uxad037_suppl_supplementary_table_s1b-table_s3b.pdf-164-ZXDC
Caption: response to symbionts, defense response to viruses, and transcription coregulator activity (Fig. 1C–F and **Supplementary Table S2**)  Click here for additional data file
Genes (36): TASL, HINT3, ZC3H15, PTGDR, CPA3, PITPNM1, ADAD2, RGL2, SNAP47, FAM50A, PI15, GLOD4, PRPF3, MAPK10, SLC11A1, ARHGAP29, OLFM1, FAM3D, TIGD1, CHAMP1, FOXC1, TUFM, KLK6, SAR1B, OR1G1, TMUB1, STRA6, TMC6, HSPBP1, LSM4, ZBTB24, ZNF572, ANKRD42, BEX5, PCDH9, POU2F2

Column: uxad037_suppl_supplementary_table_s1b-table_s3b.pdf-165-ORM1
Caption: response to symbionts, defense response to viruses, and transcription coregulator activity (Fig. 1C–F and **Supplementary Table S2**)  Click here for additional data file
Genes (36): SOAT2, PRSS3, DNAJB6, CBX7, OXCT2, FBLN1, HSD11B2, HLX, POLR3D, PDCL, FAM81A, YAF2, LYAR, CD247, CCDC149, RUNX3, ZNF3, USP3, TMEFF2, AIG1, SLC28A3, RBP7, ELF2, MANBAL, HDAC6, METTL23, IFNAR2, DDIT4, CKAP4, LEKR1, ZNF586, GLIS3, NPRL2, HSDL1, PFKM, PCLAF

Column: uxad037_suppl_supplementary_table_s1b-table_s3b.pdf-166-Unnamed_0
Caption: response to symbionts, defense response to viruses, and transcription coregulator activity (Fig. 1C–F and **Supplementary Table S2**)  Click here for additional data file
Genes (35): C2CD2, ELF3, RAB9A, DIXDC1, ACOT11, ST18, SGCE, CLCA4, FDXACB1, ZFP36L2, GPR15, FANCD2OS, TNFRSF13B, ZFHX2, PCMTD2, CCDC97, MRPS21, MCTP1, CRISPLD2, COLQ, BCL2L11, SH3BGRL2, TMEM132D, TMEM139, CIMAP1B, CYP2R1, SMIM8, LDHAL6A, TMEM125, TIGD5, NECAP1, MYH7B, ABCB4, HECW2, AGPAT2

Column: uxad037_suppl_supplementary_table_s1b-table_s3b.pdf-167-SALL4
Caption: response to symbionts, defense response to viruses, and transcription coregulator activity (Fig. 1C–F and **Supplementary Table S2**)  Click here for additional data file
Genes (37): SMAD7, SYT17, GLO1, CNN1, ENPP3, LIN9, ABCC5, ARSA, PHAX, CDC23, ADAM30, PRKCH, CLDN6, CLDN11, PCDHA10, TOX3, ISCA1, GRINA, C19orf53, TNFRSF13C, ADPRM, SEMA6C, APMAP, PYDC1, SLC10A1, PXMP2, UBL3, ZNF366, CTC1, BMERB1, SERPINA7, UTP4, COL6A3, PAG1, FAM217B, CDKN1B, RMND1

Column: uxad037_suppl_supplementary_table_s1b-table_s3b.pdf-168-DDX54
Caption: response to symbionts, defense response to viruses, and transcription coregulator activity (Fig. 1C–F and **Supplementary Table S2**)  Click here for additional data file
Genes (36): ATM, EIF1AX, SMPDL3B, TOP2A, PLPP5, MAP4K4, ANKRD40, PDLIM7, CAT, NCOR2, ERGIC3, RNF169, IDUA, ZNF91, SLC44A3, SPATA21, NELL1, TPM2, DYDC2, PKP3, SMYD3, CCNQ, PTPN14, SFTPB, PPP4C, NBEAL1, HEATR6, MAFF, NOG, MGAT4D, UBL7, FLVCR2, CSK, CLCC1, BTBD18, CD300LG

Column: uxad037_suppl_supplementary_table_s1b-table_s3b.pdf-169-CLDN10
Caption: response to symbionts, defense response to viruses, and transcription coregulator activity (Fig. 1C–F and **Supplementary Table S2**)  Click here for additional data file
Genes (38): PRKCE, STUM, POMK, PKN2, SETMAR, KIF23, STK17A, PDS5A, RNF141, COX10, SVIP, WARS2, TRMT2A, LINGO3, HOXC8, CNTLN, COQ3, RSPO4, PTPRN2, ACSL4, CFB, KATNB1, PRKD3, SRSF3, SELP, NFIB, TOR1AIP2, S100A7A, KLF4, RGS13, SCCPDH, NME6, ZNF444, DOCK9, SLC15A3, TP53I11, HOXB2, PET100

Column: uxad037_suppl_supplementary_table_s1b-table_s3b.pdf-170-TRIM47
Caption: response to symbionts, defense response to viruses, and transcription coregulator activity (Fig. 1C–F and **Supplementary Table S2**)  Click here for additional data file
Genes (39): SLC5A5, S100A12, TGFB1I1, FTCD, RAC3, RDH10, TOP1MT, NFIX, FLYWCH1, NMU, RAI2, SYT16, ACOT7, TEX10, SNRNP48, GATA1, LSP1, XIRP1, ZG16B, RNASE2, COL13A1, CTSV, MT1M, XAGE2, SCGB2B2, NADK2, CNKSR2, ZNF850, TBC1D17, ASB7, TOP6BL, EXOC3, VENTX, PODXL2, HLA-C, ZSWIM4, TIGD4, NGRN, KRT79

Column: uxad037_suppl_supplementary_table_s1b-table_s3b.pdf-171-NECTIN1
Caption: response to symbionts, defense response to viruses, and transcription coregulator activity (Fig. 1C–F and **Supplementary Table S2**)  Click here for additional data file
Genes (36): KEAP1, CBLB, DENND1A, EPHB2, ATP1B3, RFXANK, EMILIN2, IL2RG, GBP2, TTLL1, CINP, LGALS2, CXCR2, VPS4B, N4BP3, CDCA7L, CDK4, SELENOK, ATN1, ZNF133, BTBD6, NPHS2, RNF26, MRPS18A, XRRA1, ALG13, RPS4X, ARHGAP42, PUS1, NDUFAF7, RASSF3, PEX11A, FCER1G, NHS, GJB1, ZNF655

Column: uxad037_suppl_supplementary_table_s1b-table_s3b.pdf-172-BPIFA2
Caption: response to symbionts, defense response to viruses, and transcription coregulator activity (Fig. 1C–F and **Supplementary Table S2**)  Click here for additional data file
Genes (34): SH2B3, ZNF709, ZNF598, SLC34A3, TENT5A, FCF1, RBM48, EEF1AKMT3, KIF1C, SAMD10, LOXL4, CLEC2D, SAMM50, CCDC22, TARDBP, ZMAT5, CCDC8, DIO3, SHOX2, ATP6V1H, GSK3B, IGFN1, ALDH2, NF1, SSB, UNC5D, POLR2J2, NIT1, RDH11, SMURF1, PREP, MMP11, LAMTOR2, LEF1

Column: uxad037_suppl_supplementary_table_s1b-table_s3b.pdf-173-GHITM
Caption: response to symbionts, defense response to viruses, and transcription coregulator activity (Fig. 1C–F and **Supplementary Table S2**)  Click here for additional data file
Genes (31): PAQR8, ZNF283, RAB3C, NKAIN4, SLCO1C1, ESYT2, EHMT2, PTCHD4, CLIC5, HSPA6, REV3L, EIF1AD, STX2, IGSF3, LEPROT, ZNF675, PTPRK, ERAP1, ASPHD2, DDX55, RTF2, SAP30BP, INAFM2, AMOT, RIMS3, ACADS, KNDC1, WDR31, SLC12A8, PFAS, PRKCI

Column: uxad037_suppl_supplementary_table_s1b-table_s3b.pdf-174-TNP1
Caption: response to symbionts, defense response to viruses, and transcription coregulator activity (Fig. 1C–F and **Supplementary Table S2**)  Click here for additional data file
Genes (35): DPYSL4, ANKRD36B, CHAC1, NDC1, KIF17, CREBRF, BET1L, NELL2, SLC9D1, LYRM2, CLEC7A, TCTN3, GPR150, BAX, PTP4A2, BKGD, POLR3E, ABHD17A, LACTB, TYRO3, CCN4, LMTK1, CFAP74, CYP2D6, DNM1, CCDC177, SHROOM2, CCDC28A, C19orf33, RAVER1, CRISP3, MAP1LC3C, IGFALS, RALGAPA2, UBE2M

Column: uxad037_suppl_supplementary_table_s1b-table_s3b.pdf-175-CNBD1
Caption: response to symbionts, defense response to viruses, and transcription coregulator activity (Fig. 1C–F and **Supplementary Table S2**)  Click here for additional data file
Genes (37): R3HDM1, DIPK1C, NCAPH, AEBP1, MOB3B, GALT, DEGS2, PRUNE1, CEP78, COL4A3, C5orf34, KDM2B, GDF2, SLK, YWHAG, ZNF74, PSMA5, P4HTM, PPP4R3C, CRIP1, ZDHHC14, PAWR, ZNF195, KDM6A, NDUFA11, TMEM35A, HTR3A, C1orf162, TAMM41, USP21, ESR2, INTS10, FOXRED2, CFC1, PYROXD2, CTSO, HPSE

Column: uxad037_suppl_supplementary_table_s1b-table_s3b.pdf-176-ASPHD1
Caption: response to symbionts, defense response to viruses, and transcription coregulator activity (Fig. 1C–F and **Supplementary Table S2**)  Click here for additional data file
Genes (33): ZNF516, ZNF33A, VOPP1, AREG, PHC3, AQR, KIF3B, GLUD2, VDAC2, HUWE1, IRF9, FSTL4, HS3ST4, BEX4, NPY2R, FGF7, CEP164, TPP2, UBE2D3, FGD1, CLDN23, RDH13, ZCCHC24, NCDN, LAD1, ZNRF1, ACTL7A, H4C7, HS3ST3B1, RNF213, URB2, ADRA2B, TUBB1

Column: uxad037_suppl_supplementary_table_s1b-table_s3b.pdf-177-SP2
Caption: response to symbionts, defense response to viruses, and transcription coregulator activity (Fig. 1C–F and **Supplementary Table S2**)  Click here for additional data file
Genes (31): EPS8L1, SPCS3, TAP1, WASHC4, NAF1, BTN3A1, ELP2, ACTR3B, EFHD2, CCL18, SH2D4B, KIF2C, CIMIP4, OBP2A, PDIA3, IDH1, AMER3, ANKRD52, BMAL1, MALSU1, CNTN1, ZNF865, SETBP1, KANK3, MTA3, GABRG2, PDE4B, ADAMTS9, S1PR4, PSMD3, CARD19

Column: uxad037_suppl_supplementary_table_s1b-table_s3b.pdf-178-PGLYRP4
Caption: response to symbionts, defense response to viruses, and transcription coregulator activity (Fig. 1C–F and **Supplementary Table S2**)  Click here for additional data file
Genes (35): TK1, OLFML1, IFITM3, GGT7, PRR19, EEF1AKMT1, NCS1, POFUT1, PIM1, WBP4, RINT1, CAV2, KIF5C, PSIP1, INTS8, CCDC136, CHI3L2, SLC9C2, VPS72, DAB2IP, LYNX1, SPAG8, ROGDI, H2BC12L, GABARAP, SYT15, CENATAC, SULT1A2, PKLR, ADGRF3, MICALL1, SMAD1, TBX5, CNTNAP5, RUSC1

Column: uxad037_suppl_supplementary_table_s1b-table_s3b.pdf-179-SEMA4F
Caption: response to symbionts, defense response to viruses, and transcription coregulator activity (Fig. 1C–F and **Supplementary Table S2**)  Click here for additional data file
Genes (37): CD276, UTP6, SRY, SETD7, MYBBP1A, ZNF875, COPE, MPHOSPH8, CMTM3, COPB1, ID1, ZKSCAN1, ZBTB49, MAD1L1, KCNIP3, POU3F2, IFT122, PACRG, PIM2, SHOC1, CIRBP, GRB14, LRATD1, PDCD4, FOXG1, VAMP1, MAN1A2, ZNF540, ZNF354B, ERRFI1, ASPH, RWDD2B, BGN, SUCLG1, MAGEF1, ENTPD6, TTR

Column: uxad037_suppl_supplementary_table_s1b-table_s3b.pdf-180-BHLHA15
Caption: response to symbionts, defense response to viruses, and transcription coregulator activity (Fig. 1C–F and **Supplementary Table S2**)  Click here for additional data file
Genes (35): TYW2, BAG2, RMND5A, LHX4, LRRC4, GRIN3A, AK8, GNE, NCOA3, KLK12, SNAP23, GALNT16, SMNDC1, HIPK1, PLIN3, CTPS2, MSL2, ZNF701, BUD23, PATL2, ZNF442, CCDC154, NDUFA1, UBE2S, CBX8, LUC7L2, ERP27, ACAA2, SETD9, PLPPR2, FAM228B, CCBE1, NDUFAF3, MICAL1, NR1H3

Column: uxad037_suppl_supplementary_table_s1b-table_s3b.pdf-181-TCL1A
Caption: response to symbionts, defense response to viruses, and transcription coregulator activity (Fig. 1C–F and **Supplementary Table S2**)  Click here for additional data file
Genes (36): CABP5, PALM, BCL2L10, CLEC14A, ANKMY1, C2orf81, GARRE1, CXCL17, NPC2, UQCC4, SPACA4, EIF3K, PCDH1, RAB1A, RPL6, HYCC2, FGF5, ZNF829, CCNDBP1, IER5, GPR173, TRIM58, HNF4A, GNG7, TSPAN14, USP32, MMP24, AEN, SMG5, SLC22A17, SOD2, PGBD2, TSGA10, P3H2, KCNK3, EFNB3

Column: uxad037_suppl_supplementary_table_s1b-table_s3b.pdf-182-SNRPD3
Caption: response to symbionts, defense response to viruses, and transcription coregulator activity (Fig. 1C–F and **Supplementary Table S2**)  Click here for additional data file
Genes (35): SMIM43, AFTPH, GPR4, TAGLN, RBM34, PAX1, TXNRD1, SULT1C2, WNT8B, NAGS, CDRT15, SPATA45, ZNF211, SHC3, UBR7, DRC5, TBC1D7, BBX, MADCAM1, ZNF493, UTS2, SP100, KIAA1755, PCED1B, AUP1, MAN2C1, GALNT9, OSGIN2, PPP2CB, CYP2E1, ARHGAP26, OAZ2, SMC3, AMBN, AGER

Column: uxad037_suppl_supplementary_table_s1b-table_s3b.pdf-183-GRIP2
Caption: response to symbionts, defense response to viruses, and transcription coregulator activity (Fig. 1C–F and **Supplementary Table S2**)  Click here for additional data file
Genes (35): CIMIP2B, MAEL, DEFB118, ORC2, PCSK4, MPP3, NAT16, R3HCC1L, ZNF618, TMEM229B, SPATA7, TCEAL4, LENG9, FXR1, PROSER2, RHBG, GPN1, DYRK1B, CACNA1H, UBE2J1, SLC35A3, GLUL, ENPP6, TMEM106B, PSMD12, SSX2IP, PUM2, TRPC7, TNFSF18, RTL8C, DIP2B, FAM50B, DTX3, AJM1, AAAS

Column: uxad037_suppl_supplementary_table_s1b-table_s3b.pdf-184-TEX12
Caption: response to symbionts, defense response to viruses, and transcription coregulator activity (Fig. 1C–F and **Supplementary Table S2**)  Click here for additional data file
Genes (33): ZBTB1, MUC20, RDM1, CCDC102A, TUBB4B, ACP5, GLYAT, GCK, GOLGA8N, CAPN7, PRDM12, TRIM66, RHBDD1, KRT38, DERL3, DEPTOR, PRDM14, FUT3, ZSCAN25, TRPM7, EMC3, DYSF, CLIP2, ST14, ACTR2, PDE10A, NASP, DYNC2I1, NRBP1, SLITRK4, SAG, ALDH1L2, KCNC4

Column: uxad037_suppl_supplementary_table_s1b-table_s3b.pdf-185-LINC01193
Caption: response to symbionts, defense response to viruses, and transcription coregulator activity (Fig. 1C–F and **Supplementary Table S2**)  Click here for additional data file
Genes (29): ZNF784, FEZ1, RNF112, CYSRT1, DRD4, RAB11A, PPP4R3A, RAB3GAP2, PYM1, KIF15, NAGPA, OOEP, SLC61A1, IFNA4, PLCB3, PRLH, ZNF24, RHOF, SCAF11, TNS3, CYP4X1, SGSM1, PLEKHG6, CASTOR1, ZYG11A, MED29, SCFD1, CREG1, BRAF

Column: uxad037_suppl_supplementary_table_s1b-table_s3b.pdf-186-ZNF671
Caption: response to symbionts, defense response to viruses, and transcription coregulator activity (Fig. 1C–F and **Supplementary Table S2**)  Click here for additional data file
Genes (33): LIPT1, TTLL3, LAMA4, ZBTB46, TCF4, LRRC37A3, PIGB, FADS2, ALDH3B1, COG5, EPHX2, EBF1, KIF2A, SLTM, LAT, DGUOK, PCDHAC1, SLC46A1, PLEKHA1, NLRP12, TRIM23, NOCT, CHLSN, FCRLB, ASTE1, WAPL, E2F1, GTF2I, RAP1A, MCRIP2, SEC14L5, TMEM245, LYL1

Column: uxad037_suppl_supplementary_table_s1b-table_s3b.pdf-187-GNS
Caption: response to symbionts, defense response to viruses, and transcription coregulator activity (Fig. 1C–F and **Supplementary Table S2**)  Click here for additional data file
Genes (31): HNRNPM, DEFB124, ZHX1-C8orf76, CAMKMT, PHF10, PRSS55, CSTB, TRPM8, ELP6, ANKFN1, DSCC1, SLC51B, CTNNB1, ATOSB, FNDC8, CCT4, IGFL2, RAB4A, TBX4, KCNIP1, ADCY5, GABPB2, GDAP1, GALNT5, NXPE3, ARPC4, PM20D1, CKM, CTDSPL2, LCK, BACH1

Column: uxad037_suppl_supplementary_table_s1b-table_s3b.pdf-188-GLIPR2
Caption: response to symbionts, defense response to viruses, and transcription coregulator activity (Fig. 1C–F and **Supplementary Table S2**)  Click here for additional data file
Genes (36): LGR4, P2RY1, HAUS2, CDH24, ZER1, ASPDH, LMOD3, MRPS15, DICER1, DOT1L, CELSR2, TKT, DCAF12L1, XKR7, CRELD2, B4GALT2, ZNF304, ZNF613, KAT6B, TSLIG3A, CSDC2, VAMP2, IRF5, GRIP1, DGCR2, QTRT1, RBM22, GZMB, ARHGDIA, KIFC2, ATR, GK5, BMP1, MLF1, KRT222, CCDC9B

Column: uxad037_suppl_supplementary_table_s1b-table_s3b.pdf-189-SNX15
Caption: response to symbionts, defense response to viruses, and transcription coregulator activity (Fig. 1C–F and **Supplementary Table S2**)  Click here for additional data file
Genes (35): METAP1D, KLK1, ZKSCAN4, PLEKHG4B, GK3, XPO4, SLC26A6, TLCD3B, LAMA1, XCL1, CYRIA, MTMR11, TMEM225B, FUT5, ZNF382, MAPK7, MAPK8IP2, SNRNP40, TMED8, CXCL13, PPFIA3, LXN, FAM168A, CDC42EP2, ADCY9, IPCEF1, IQCC, LSM14B, ADD3, KCNAB1, TCEA2, PPP1R15B, LONRF1, SNX21, CXCR6

Column: uxad037_suppl_supplementary_table_s1b-table_s3b.pdf-190-HDX
Caption: response to symbionts, defense response to viruses, and transcription coregulator activity (Fig. 1C–F and **Supplementary Table S2**)  Click here for additional data file
Genes (33): SNIP1, C10orf62, STOML1, MAP3K4, GFOD2, PAPPA2, CHD2, TRPC4, CENPF, CNOT6, MMP17, HOXB1, ADTRP, SLC39A4, F12, TMED1, GTF2E2, ITPRID2, UBR5, MRPL12, TEDDM1, POLD3, DSG3, LRRN1, KICS2, AKR1C1, ZFTA, TIMM8A, LRRC75B, WFDC3, LBH, HDAC2, DOCK7

Column: uxad037_suppl_supplementary_table_s1b-table_s3b.pdf-191-GTF2H1
Caption: response to symbionts, defense response to viruses, and transcription coregulator activity (Fig. 1C–F and **Supplementary Table S2**)  Click here for additional data file
Genes (38): C3, SOX4, B3GNT5, MTDH, PPFIBP1, ANP32B, POLR2J, PTGES3, PABPN1, MRPL2, TMEM107, KPNA4, BMP4, GABBR1, MPV17L2, AGAP1, FYB1, SGPP2, GGNBP2, WBP2, KCNA6, XIAP, SLC30A2, MYO19, KCTD2, ACVR1C, SMAD6, TMEM201, SNF8, PTPRH, ZCCHC8, LRRN4CL, TRIM35, FOXRED1, SLC36A4, SP4, C11orf86, BUD13

Column: uxad037_suppl_supplementary_table_s1b-table_s3b.pdf-192-DNAJC7
Caption: response to symbionts, defense response to viruses, and transcription coregulator activity (Fig. 1C–F and **Supplementary Table S2**)  Click here for additional data file
Genes (34): GPR61, ABHD18, FGD5, YBX3, GBA3, MYLK, LDHB, CACNA1D, THRSP, TAC1, KNTC1, OTX2, PEBP1, GSTM2, MMP15, PTPRF, CYP1A1, KCNA10, CCL13, PYGL, ARRDC2, ZNF587B, RASGRP2, RMDN2, GRIK4, MARCO, CYP2A7, SBF2, SPATS2, TEKTL1, AFF1, CEBPD, SUCNR1, KCNF1

Column: uxad037_suppl_supplementary_table_s1b-table_s3b.pdf-193-MBD5
Caption: response to symbionts, defense response to viruses, and transcription coregulator activity (Fig. 1C–F and **Supplementary Table S2**)  Click here for additional data file
Genes (34): CHP2, EVPLL, DNAH3, TMEM230, SAXO5, CLDN17, BTBD9, ZNF532, BTK, SMAD3, STK39, GPRASP1, PTPN5, SHQ1, BAGE, KLK8, IKZF3, MIF4GD, GUCA1A, VWA3A, AIF1L, CNR2, GPX7, OR1Q1, FREM1, EHD4, KIAA1549L, CNNM1, HMGN3, IWS1, KRT71, NLRP13, MYLIP, HASPIN

Column: uxad037_suppl_supplementary_table_s1b-table_s3b.pdf-194-CPSF1
Caption: response to symbionts, defense response to viruses, and transcription coregulator activity (Fig. 1C–F and **Supplementary Table S2**)  Click here for additional data file
Genes (29): LIMD1, HEYL, CCDC86, ATOSA, ATG2B, ATP5ME, RFWD3, DCN, NANOS1, CCNJ, DCTN3, JADE3, MAP3K14, BAG3, SOAT1, GPR37L1, PARG, NEUROD2, PAEP, FFAR1, NOL10, DRC11, SPC25, MRAS, CAV1, AMBP, PRF1, NR2E3, PODN

Column: uxad037_suppl_supplementary_table_s1b-table_s3b.pdf-195-HIST1H2BE
Caption: response to symbionts, defense response to viruses, and transcription coregulator activity (Fig. 1C–F and **Supplementary Table S2**)  Click here for additional data file
Genes (36): JMJD4, NECTIN3, C8orf88, KLHL23, H2AZ2, GYPE, FAM107A, FBXL17, ISX, TFF3, CALM1, NUBPL, FLRT1, NPSA, FAHD2A, PNMT, PIP4P2, TUBA8, PLIN5, SLC22A11, MTUS2, ZNF100, GDPD2, NSA2, TPCN1, LMX1B, MATR3, GP6, TTC9, HSD17B4, LIPE, TPSD1, TMEM208, RRAGD, GK, KCNMA1

Column: uxad037_suppl_supplementary_table_s1b-table_s3b.pdf-196-PRDM15
Caption: response to symbionts, defense response to viruses, and transcription coregulator activity (Fig. 1C–F and **Supplementary Table S2**)  Click here for additional data file
Genes (31): PIK3CB, ATP8B2, MUCL1, HSD17B2, TREML2, HECW1, FCN2, ADGRG5, RND1, RRP1B, CIB2, ARRB2, PRLR, MOGS, KIAA0408, SPMIP10, RAB4B, RDH5, TRA2B, TUT4, SNORC, TNFSF15, TCTA, SMARCA1, MBNL1, CALML6, COQ7, SHKBP1, MEF2C, FOS, CNN2

Column: uxad037_suppl_supplementary_table_s1b-table_s3b.pdf-197-METTL7A
Caption: response to symbionts, defense response to viruses, and transcription coregulator activity (Fig. 1C–F and **Supplementary Table S2**)  Click here for additional data file
Genes (34): MYD88, BRME1, FUT8, FLYWCH2, SLC13A4, DHRS2, TLDC2, GCM1, TM4SF18, LHX1, EPB41L2, CERCAM, GRAMD4, HPN, NFKB2, SLC45A2, PARS2, RAB5A, MRM2, NTS, PSG7, CADM2, P2RX6, CORO1B, APLN, RGR, ADI1, FNIP1, MDH1B, EPB41L4B, TMEM102, NUCB1, LIMS1, SATB2

Column: uxad037_suppl_supplementary_table_s1b-table_s3b.pdf-198-DIAPH2-AS1
Caption: response to symbionts, defense response to viruses, and transcription coregulator activity (Fig. 1C–F and **Supplementary Table S2**)  Click here for additional data file
Genes (32): SACK1D, CXADR, LRRC34, CRYAA, VMA22, ETS2, ADD2, CTSW, SSC5D, ANTXR1, TMEM181, SMIM1, LHFPL1, RBBP4, SRPRA, MYO7A, CMTM5, OSGIN1, TMEM140, CCDC172, PLBD1, IER3, CDKN1C, SNTG1, HLF, ZNF862, SNX33, ZNF439, FDXR, WASHC5, SNUPN, DNAAF4

Column: uxad037_suppl_supplementary_table_s1b-table_s3b.pdf-199-BARX2
Caption: response to symbionts, defense response to viruses, and transcription coregulator activity (Fig. 1C–F and **Supplementary Table S2**)  Click here for additional data file
Genes (38): GPR3, NACC2, PRDM6, ZNF492, SPMIP8, TSSK3, BAHCC1, MELTF, NFIA, FSCN1, U2AF1L4, PLEKHA6, FITM2, VSTM2L, DRG1, PSMG3, C20orf203, GLYR1, CAPRIN1, IGSF8, CD70, TSPO, CELF5, DUSP10, KCNMB2, VCX2, SZT2, ABI3BP, SLC12A1, LAMP2, MRPL35, RUNDC1, LITAF, ZSWIM6, IZUMO4, CCDC18, ZNF239, SBK1

Column: uxad037_suppl_supplementary_table_s1b-table_s3b.pdf-200-LOC100240734
Caption: response to symbionts, defense response to viruses, and transcription coregulator activity (Fig. 1C–F and **Supplementary Table S2**)  Click here for additional data file
Genes (33): ABCG8, RBM41, SYCN, PROZ, ANKRD23, FAM53A, ZNF579, NAV2, PHYH, PPP1R3D, WEE1, THNSL1, HOXB4, BSN, MIMS1, ACTR3, GAREM2, MDGA1, CD40LG, FZD4, ZC3H6, ZFYVE27, TTPA, ARPP19, PCDHGA9, A2ML1, ZNF839, MPHOSPH9, STON2, RRM1, ASCL2, AMZ2, GPIHBP1

Column: uxad037_suppl_supplementary_table_s1b-table_s3b.pdf-201-SLCO6A1
Caption: response to symbionts, defense response to viruses, and transcription coregulator activity (Fig. 1C–F and **Supplementary Table S2**)  Click here for additional data file
Genes (32): MRPL9, LHFPL4, FMO3, MAEA, EIF2AK1, PRRX1, BMAL2, PHLDB2, CHST2, IGSF22, RAB43, C11orf16, RWDD2A, CRISP1, RTP1, SYT12, DOP1B, TMEM255B, NSG2, CBY1, SIRPB2, KRT18, KLF3, CUX2, ADM, GJA1, TBL1Y, HLA-E, PEX10, FAM120C, PLEKHO2, MAGEL2

Column: uxad037_suppl_supplementary_table_s1b-table_s3b.pdf-202-DAP
Caption: response to symbionts, defense response to viruses, and transcription coregulator activity (Fig. 1C–F and **Supplementary Table S2**)  Click here for additional data file
Genes (32): SLC8A2, KRT15, SIX2, TM9SF2, TMEM250, ELK1, FAM221B, MYCBPAP, IER5L, MAP7, DCLRE1B, EPHA8, MPP1, TPI1, GPATCH2L, ILRUN, AZIN2, CCL24, LAMB3, HIC1, MAGEB4, GFER, H2AC6, SLC28A2, TDRD1, CTSH, TEFM, CST9, WDR83, POP5, HCN3, BAG1

Column: uxad037_suppl_supplementary_table_s1b-table_s3b.pdf-203-CALML3
Caption: response to symbionts, defense response to viruses, and transcription coregulator activity (Fig. 1C–F and **Supplementary Table S2**)  Click here for additional data file
Genes (32): NPL, COL5A1, ZBTB17, P2RX1, COPZ1, CHI3L1, LRRC40, EBI3, PVALB, KANK2, MIGA2, ADIG, HCRTR2, GABBR2, HOXA3, BEND3, MYO15A, ENO2, GNAT3, TSPAN17, SRP54, ZNF10, SMCO3, KAZALD1, RAB38, FBXL7, ZNFX1, SELENOW, RDH16, EIF3G, MORN5, VMA21

Column: uxad037_suppl_supplementary_table_s1b-table_s3b.pdf-204-ALMS1-IT1
Caption: response to symbionts, defense response to viruses, and transcription coregulator activity (Fig. 1C–F and **Supplementary Table S2**)  Click here for additional data file
Genes (33): CWF19L1, USP53, ACAN, JUND, GUCA1B, RUFY1, UTP20, DST, NOC2L, KCNC3, COX8C, AIFM2, VSNL1, MLLT10, FUT7, TRIR, NDUFAF2, SLC39A6, SEZ6, SMPD3, SERPINA10, GPX4, C6orf15, CD63, LNP1, ANKRD34A, NEFM, SOX2, GRAMD1A, LAMB1, BEST4, ACSS1, NCF2

Column: uxad037_suppl_supplementary_table_s1b-table_s3b.pdf-205-ASIC2
Caption: response to symbionts, defense response to viruses, and transcription coregulator activity (Fig. 1C–F and **Supplementary Table S2**)  Click here for additional data file
Genes (37): MRNIP, SLC2A10, FBP1, GFRA4, HBP1, MAP6D1, C1orf226, REEP1, BFAR, HTRA1, COX11, PXDN, IMP3, RERG, DPPA5, SOHLH2, SEPTIN12, IL5RA, AP4B1, TAOK2, SSU72, RELB, DACT2, ZDHHC6, OVOL3, APOBEC3C, TEK, EFR3B, SLC25A51, TPST2, MYDGF, C21orf58, FNDC10, NFE2, OLFM4, RIC1, PTPN7

Column: uxad037_suppl_supplementary_table_s1b-table_s3b.pdf-206-RFTN2
Caption: response to symbionts, defense response to viruses, and transcription coregulator activity (Fig. 1C–F and **Supplementary Table S2**)  Click here for additional data file
Genes (36): ADSS1, DNLZ, OSBPL10, FBXW11, YES1, FAM20B, FBN1, ZNF621, PMVK, CCDC198, EMC9, SLFN13, SRSF11, TREM2, LRP3, UNC93A, MORN3, RNF212B, ICA1, WDR45, GLMP, ENTPD2, LYZL4, PPM1J, AKR1B10, PMEPA1, AKAIN1, CBLC, MAPK9, SACK1G, CPT1C, VN1R2, ACSF2, TBL1XR1, GDPD3, ZFYVE28

Column: uxad037_suppl_supplementary_table_s1b-table_s3b.pdf-207-NIPSNAP3B
Caption: response to symbionts, defense response to viruses, and transcription coregulator activity (Fig. 1C–F and **Supplementary Table S2**)  Click here for additional data file
Genes (32): SPMIP4, PSMC1, ANK1, SULT1A1, RRAGC, GAB2, POU2AF2, PRMT1, MAGI3, MTRF1, TPSAB1, TAFA2, SSMEM1, ABHD16A, DLX2, CEBPZOS, GABRA4, TAS2R40, MCMBP, KCNK10, TBC1D8B, ZNF507, TGM5, TSPY1, HSD17B6, BOD1L2, ZNF30, CIDEC, VWA7, SIGLEC15, GRID1, CYP27A1

Column: uxad037_suppl_supplementary_table_s1b-table_s3b.pdf-208-FHL2
Caption: response to symbionts, defense response to viruses, and transcription coregulator activity (Fig. 1C–F and **Supplementary Table S2**)  Click here for additional data file
Genes (38): FBXL8, PCGF2, CDC42SE1, LAX1, MECOM, ZC3H11D, GNA12, GGTLC1, SLC35F4, NDUFA10, PNPLA1, MRPL34, EIF2B1, MFGE8, IQGAP2, CDK5R2, PDGFRB, ELK3, ZFP92, SLC1A1, FAM229B, GNL2, CLCN4, PCDHB16, ZDHHC18, ANKRD33, PRRG3, APOL5, HEMK1, MRPS35, ANKRD65, RPS6KA1, BORCS8, TAF12, PDE6C, ITGA1, SMIM10L1, GAD1

Column: uxad037_suppl_supplementary_table_s1b-table_s3b.pdf-209-S100A11
Caption: response to symbionts, defense response to viruses, and transcription coregulator activity (Fig. 1C–F and **Supplementary Table S2**)  Click here for additional data file
Genes (32): ACER2, ANKUB1, SNRPB, PLAA, SPATA31E1, GJC1, IQSEC2, LSM11, ZNF334, IHO1, SPATC1L, NT5E, PDGFC, AK5, ZRSR2, ANO5, GOLGA4, RAB40B, BRI3BP, TFAP2D, APEH, FAM43A, STRADA, LARGE1, CSMD3, MRPS34, COBLL1, USP46, MRPS6, EHMT1, DISP2, SWAP70

Column: uxad037_suppl_supplementary_table_s1b-table_s3b.pdf-210-LINC00930
Caption: response to symbionts, defense response to viruses, and transcription coregulator activity (Fig. 1C–F and **Supplementary Table S2**)  Click here for additional data file
Genes (36): CYP20A1, SRL, NT5M, XG, ANXA6, FOXI1, IFT81, NUB1, ARR3, ITIH6, ITGA3, NTAN1, KLRC4, BMP2K, MYPOP, PIGG, PRAC1, CABP2, IL22RA1, TCEAL3, PLAT, TMEM177, AGBL1, TM2D2, CLDN4, DDX51, LHX9, KRT4, CRLF2, USP40, GPATCH11, CHST4, CERK, HOOK3, SCN2A, HPDL

Column: uxad037_suppl_supplementary_table_s1b-table_s3b.pdf-211-SURF6
Caption: response to symbionts, defense response to viruses, and transcription coregulator activity (Fig. 1C–F and **Supplementary Table S2**)  Click here for additional data file
Genes (35): PAX7, ZNF502, ZNF43, IMMP2L, KCNK2, OLR1, DNAJC12, CDC6, HSH2D, ZFP3, ZNF880, FERMT1, DENND10, EGFR, ZNF563, ATP6V1C1, ANO8, MSMB, TBR1, EIF3F, CLDND2, PSMA1, TFAP4, IL27, CWC15, LRATD2, ARPC5L, AKAP19, NAPRT, AQP6, ATXN1, NUDT4, PKNOX2, JAKMIP1, PROM2

Column: uxad037_suppl_supplementary_table_s1b-table_s3b.pdf-212-LRRTM2
Caption: response to symbionts, defense response to viruses, and transcription coregulator activity (Fig. 1C–F and **Supplementary Table S2**)  Click here for additional data file
Genes (33): NECAP2, GPRIN2, AMPD3, CHST3, KLF5, RALGAPA1, EOLA2, MICA, MORN4, RPTN, CCDC88C, PADI4, BPIFB1, FRAT1, PATE1, COLGALT1, C1orf174, EVA1B, PRPF4, TMEM45A, PCSK2, CHEK1, POU4F1, ARHGAP28, FN3K, KLF17, PAM, MPHOSPH10, PRTG, GNA11, OXR1, PLSCR2, MXI1

Column: uxad037_suppl_supplementary_table_s1b-table_s3b.pdf-213-PPP2R1B
Caption: response to symbionts, defense response to viruses, and transcription coregulator activity (Fig. 1C–F and **Supplementary Table S2**)  Click here for additional data file
Genes (34): DMRTB1, CFL2, TMEM160, DUSP4, TMEM134, ATP13A1, STK32C, RNF111, NLRP7, CACNA1G, SMIM29, PKDCC, C5orf58, CST3, COL8A2, SEMA3C, TMEM54, OGG1, RASGRP4, MTNR1B, FAT2, BCL2L12, GTPBP2, GUCY1A2, CACUL1, ASCC2, CFAP184, ZPLD1, AGK, LGR5, MREG, FAM219A, KRT82, SUFU
